Paper: PMC11442715
Source: Rummagene, which extracts columns of genes from supplementary tables. Genes are given as human symbols even where the study used another organism, and not in the table's order.

Column: 44197_2024_270_MOESM2_ESM.docx-0-
Genes (9): IL17A CXCL10 IL10 TNF IL4 IL22 IL13 IL2 IL5
